Paper: PMC11590412
Source: Rummagene, which extracts columns of genes from supplementary tables. Genes are given as human symbols even where the study used another organism, and not in the table's order.

Column: FSB2-38-e70205-s004.pdf-0-Gene_Symbol
Genes (17): ADGRF1, ADRB2, TONSL, SLC44A1, VIPR1, SNN, F2RL3, CUX1, CCDC28A, CYP1A1, ZFYVE27, IL17RE, ACP7, PARD3, CYRIA, CPNE7, AKR7A3
